Paper: PMC8637884
Source: Rummagene, which extracts columns of genes from supplementary tables. Genes are given as human symbols even where the study used another organism, and not in the table's order.

Column: DataSheet_1.xlsx-edgeR_FDR_0_05_FC_1_5-SYMBOL
Caption: cells with the empty-vector cells (FC ≥ 1.5; FDR ≤ 0.05; Figure 2B and **Supplementary Data 1**)  Differentially expressed genes and deregulated pathways in MCF10A and DCIS.COM stably transduced cells  Click here for additional data file
Genes (182): COL7A1 MAN1A1 RHBDL2 SCGB2A2 NOXA1 ZCCHC24 ZNF296 VIM MMP28 CCDC24 COL9A3 KRT86 HMOX1 SPOCD1 TNFRSF19 NEBL SRPX SH3BGRL NTF4 EIF4E3 CLCA2 IFIT1 RCBTB2 CYRIA HERC1 CFI PPFIA4 HMCN1 IQCK PROS1 GCSAM NKX2-5 FHL1 KMT2A POSTN PPP1R16B FAT2 IGFBP4 FGF1 PAQR6 HSD17B2 STMN3 BNIP3L GNG2 CNTN1 ENO2 ACSS1 SPHK1 CDH2 POU2F1 MYL9 PDZK1IP1 DDAH2 KITLG TNFSF10 ANGPTL4 TRIM22 BST2 SAMD9L SAMD13 CCN5 CA9 UBR4 PPP1R3C BCHE OAS2 MMP2 SLC44A5 MAPRE2 CAPN6 INPP5D LRATD1 VCAN SLC43A3 EPHA3 NR4A2 KLK10 PNRC1 ITGB3 FBXL2 TRPC1 PLAU AKR1B10 ATOH8 FGFBP1 RNASE4 ADGRG7 TMPRSS4 MYLK SPRR2B HUWE1 MDN1 CSF3 CCNG2 GAS1 PI3 RGS17 SCN9A NREP IL1B MDK SPTBN5 COL1A2 TCP11L2 MSRB3 CTSS KLRD1 H2BC3 SAA2 SAA1 THBS1 IGFBP6 LOXL2 CLU GLUL PFKFB3 KRT83 EGLN3 COL17A1 ADAMTS15 PARM1 TMEM123 TRAPPC6A FCRLA HTR7 FGF13 TCN1 NDRG1 AXL PCMTD1 VIPR1 ADAMTS4 ARHGEF40 CDC50A SPINK5 PALMD MAMDC2 SERPINA1 POF1B GLIPR2 AASS RBKS CPA4 DNAH5 ISG15 TLR3 COL16A1 INSYN2B TEX9 HPCAL1 LEMD1 TRIQK ACP5 HRNR FOSL1 TP53INP1 MAOB VLDLR ADGRF4 IFI16 HLA-DQB1 BBOX1 ABI3BP COL1A1 VGF FGFR1 MRC2 ENPP2 RRP12 TP53I11 ADAM23 NEURL3 ARRB1 EFCAB13 EFNB3 FCGR2A MMP14 ABCC2 GABRE TAGLN DIO2 SHANK3
